Paper: PMC12177468
Source: Rummagene, which extracts columns of genes from supplementary tables. Genes are given as human symbols even where the study used another organism, and not in the table's order.

Column: Table1.xlsx-S2_-_Population_Development-Unnamed_1
Genes (6): ATP5PF, F2, F3, F5, F7, F8
